Paper: PMC8977234
Source: Rummagene, which extracts columns of genes from supplementary tables. Genes are given as human symbols even where the study used another organism, and not in the table's order.

Column: v1.xml-Table_1-Collagen_Gene
Genes (29): COL10A1 COL11A1 COL11A2 COL12A1 COL13A1 COL15A1 COL17A1 COL18A1 COL1A1 COL1A2 COL25A1 COL27A1 COL2A1 COL3A1 COL4A1 COL4A2 COL4A3 COL4A4 COL4A5 COL4A6 COL5A1 COL5A2 COL6A1 COL6A2 COL6A3 COL7A1 COL9A1 COL9A2 COL9A3
